Paper: PMC11836301
Gene lists read by software from the paper's tables and supplementary files (Rummagene). Names were converted to human gene symbols, whatever the organism studied; row order is not kept.

Column: 41598_2025_Article_89822.nxml-Table_3-Indicator_code
Genes (8): C5, C4A, C7, C9, C2, C3, C12orf57, C6

Column: 41598_2025_Article_89822.nxml-Table_9-Impact_factor
Genes (5): C3, C5, C2, C6, C4A
